Gene lists read by software from the paper's tables and supplementary files (Rummagene). Names were converted to human gene symbols, whatever the organism studied; row order is not kept.

Genes (413): ABCB7, ABCD1, ACOT9, ACSL4, AIFM1, AKAP17A, ALG13, AMER1, AMMECR1, AMOT, ANOS1, AP1S2, APEX2, APOO, APOOL, ARAF, ARHGAP4, ARHGAP6, ARHGEF6, ARHGEF9, ARMCX1, ARMCX2, ARMCX3, ARMCX4, ARMCX5, ARMCX6, ARR3, ARSD, ASB9, ASMTL, ATG4A, ATP11C, ATP6AP1, ATP6AP2, ATP7A, ATRX, BCAP31, BCLAF3, BCOR, BCORL1, BEX2, BEX3, BEX4, BEX5, BRCC3, BRWD3, BTK, C1GALT1C1, CA5B, CACNA1F, CASK, CCDC120, CCDC22, CCNB3, CCNQ, CD99, CD99L2, CDK16, CDKL5, CENPI, CETN2, CHIC1, CHM, CHST7, CLCN4, CLCN5, CLIC2, CMC4, COX7B, CSF2RA, CSTF2, CTPS2, CUL4B, CXorf38, CXorf65, CYBB, CYSLTR1, DDX3X, DDX3Y, DHRSX, DIAPH2, DIPK2B, DKC1, DMD, DNAAF6, DNASE1L1, DOCK11, DYNLT3, EBP, EDA, EDA2R, EFNB1, EIF1AX, EIF1AY, EIF2S3, ELF4, ELK1, EMD, ENOX2, EOLA1, EOLA2, ERCC6L, F8, F8A1, F8A3, FAM120C, FAM156A, FAM156B, FAM199X, FAM3A, FAM50A, FAM9C, FANCB, FGD1, FGF13, FLNA, FMR1, FOXO4, FTSJ1, FUNDC1, FUNDC2, G6PD, GAB3, GABRA3, GCNA, GDI1, GEMIN8, GK, GLA, GNL3L, GPKOW, GPM6B, GPR34, GPR82, GPRASP1, GPRASP2, GPRASP3, GRIPAP1, GSPT2, GTPBP6, HAUS7, HCCS, HCFC1, HDAC6, HDAC8, HDX, HMGB3, HMGN5, HNRNPH2, HPRT1, HSD17B10, HTATSF1, HUWE1, IDH3G, IDS, IGBP1, IKBKG, IL13RA1, IL2RG, IL3RA, IL9R, INTS6L, IQSEC2, IRAK1, JADE3, KCND1, KDM5C, KDM5D, KDM6A, KLF8, KLHL15, KRABD4, LAGE3, LAMP2, LAS1L, LHFPL1, LONRF3, MAGEA10, MAGED1, MAGED2, MAGEH1, MAGIX, MAGT1, MAP7D3, MBNL3, MBTPS2, MCTS1, MECP2, MED12, MED14, MID1IP1, MMGT1, MORC4, MORF4L2, MOSPD1, MOSPD2, MPP1, MSL3, MSN, MTCP1, MTM1, MTMR1, MTMR8, NAA10, NBDY, NDUFA1, NDUFB11, NKAP, NKRF, NLGN3, NLGN4Y, NONO, NSDHL, NUP62CL, NXT2, OCRL, OFD1, OGT, OPHN1, OTUD5, P2RY8, PABIR2, PABIR3, PBDC1, PDHA1, PDK3, PDZD11, PFKFB1, PGK1, PGRMC1, PHF6, PHF8, PHKA2, PIGA, PIM2, PIN4, PIR, PJA1, PLCXD1, PLP2, PLXNA3, PNPLA4, POLA1, PORCN, PPP1R3F, PPP2R3B, PQBP1, PRAF2, PRDX4, PRICKLE3, PRKX, PRPS1, PRPS2, PRRG1, PRRG3, PSMD10, PUDP, RAB33A, RAB39B, RAB9A, RAP2C, RBBP7, RBM10, RBM3, RBM41, RBMX, RBMX2, RENBP, REPS2, RLIM, RNF113A, RP2, RPGR, RPL10, RPL36A, RPL36A-HNRNPH2, RPL39, RPS4X, RPS4Y1, RPS6KA3, RRAGB, RTL5, RTL8A, RTL8B, RTL8C, SASH3, SAT1, SCML1, SEPTIN6, SH3BGRL, SH3KBP1, SHOX, SLC10A3, SLC25A14, SLC25A43, SLC25A5, SLC25A6, SLC35A2, SLC38A5, SLC6A8, SLC9A6, SLC9A7, SMARCA1, SMC1A, SMS, SNX12, SOWAHD, SPIN2A, SPIN2B, SPIN3, SPIN4, SPRY3, SRPK3, SSR4, STAG2, STARD8, STEEP1, STK26, STS, SUV39H1, SYAP1, SYP, TAB3, TAF1, TAF9B, TASL, TBC1D25, TBC1D8B, TBL1X, TCEAL1, TCEAL3, TCEAL4, TCEAL8, TCEAL9, TCEANC, TFE3, THOC2, TIMM17B, TIMM8A, TIMP1, TLR7, TLR8, TMEM164, TMEM185A, TMEM187, TMEM255A, TMLHE, TMSB15B, TMSB4X, TMSB4Y, TRAPPC2, TREX2, TRMT2B, TRO, TSC22D3, TSPAN6, TSPAN7, TSPYL2, TSR2, TXLNG, UBA1, UBE2A, UBL4A, UBQLN2, UPF3B, UPRT, USP11, USP27X, USP51, USP9X, USP9Y, UTP14A, UTY, UXT, VAMP7, VBP1, VCF2, VMA21, VSIG1, VSIG4, WAS, WDR13, WDR44, WDR45, WNK3, WWC3, XIAP, YIPF6, YY2, ZBED1, ZBTB33, ZC4H2, ZDHHC9, ZFP92, ZFX, ZFY, ZMAT1, ZMYM3, ZNF157, ZNF182, ZNF185, ZNF275, ZNF280C, ZNF41, ZNF449, ZNF630, ZNF674, ZNF711, ZNF75D, ZNF81, ZRSR2, ZXDA, ZXDB
Column: media-2.xlsx-Sex_chromosome_genes-Unnamed_0

Genes (1707): ABCA1, ABHD12, ABHD2, ABHD3, ABHD6, ABL2, ABRACL, ACAA2, ACAT1, ACCS, ACER3, ACKR2, ACOT2, ACP1, ACP5, ACSS1, ACTG1, ACTN1, ACTR3, ADA2, ADAM17, ADAM9, ADAMTS17, ADAMTS4, ADARB1, ADCY3, ADD3, ADGRE1, ADGRE2, ADGRE5, ADH5, ADIPOR1, ADM5, ADRB1, ADRB2, AGAP2, AGAP6, AGER, AGFG1, AGPAT4, AGPS, AGTPBP1, AGTRAP, AHR, AIDA, ALCAM, ALDH3B1, ALDOA, ALG9, AMIGO1, AMIGO2, AMY2B, ANAPC11, ANAPC13, ANGPTL8, ANK1, ANK2, ANK3, ANKRD52, ANKS3, ANXA1, ANXA2, ANXA2R, ANXA7, AP1S1, AP2S1, AP3B1, AP3M2, AP3S1, APBA2, APOBEC3G, APOC1, APOE, APOL3, ARF1, ARF3, ARF4, ARF6, ARFGAP3, ARG2, ARGLU1, ARHGAP18, ARHGAP32, ARHGAP33, ARHGAP39, ARID3A, ARID3B, ARID5B, ARL1, ARL2, ARL2BP, ARL4C, ARL6IP1, ARL8A, ARL8B, ARMC10, ARPC1B, ARPC2, ARPC3, ARPC5, ARPP19, ARRDC4, ARRDC5, ASAH1, ASB2, ASPH, ASTN1, ASXL1, ATF3, ATF5, ATF7IP2, ATG12, ATG3, ATG7, ATN1, ATOX1, ATP1A1, ATP1B3, ATP2A3, ATP2B4, ATP5F1A, ATP5F1B, ATP5F1C, ATP5F1E, ATP5MC1, ATP5MC2, ATP5MC3, ATP5MF, ATP5MG, ATP5MJ, ATP5MK, ATP5PB, ATP5PD, ATP5PF, ATP5PO, ATP6V0E1, ATP6V1A, ATP6V1B2, ATP6V1C1, ATP6V1D, ATP6V1E1, ATP6V1F, ATP6V1G1, ATPAF1, ATRAID, ATXN2, AVEN, AVPI1, AZI2, B2M, B3GALNT1, B3GLCT, B4GALT5, BAD, BAG1, BASP1, BCL2A1, BCL7C, BCL9L, BCO2, BFAR, BIN2, BIVM, BLOC1S1, BLOC1S2, BLVRA, BLVRB, BOD1L1, BOLA2, BOLA2B, BOLA3, BORCS7, BRD3, BRI3, BRINP2, BRK1, BST2, BTG3, BZW1, C10orf105, C15orf62, C18orf32, C19orf53, C1QA, C1QB, C1QBP, C1S, C1orf122, C1orf162, C1orf198, C1orf54, C20orf96, C3AR1, C3orf70, C5AR1, C5orf63, C8orf82, CA11, CA2, CA8, CACNA2D4, CADM1, CALHM2, CALHM6, CALM1, CAMK2B, CAND2, CAP1, CAPG, CAPNS1, CAPS, CAPZA1, CAPZA2, CARD14, CARD16, CASP2, CASP4, CAST, CAT, CATSPER2, CATSPERG, CBFA2T2, CBFA2T3, CBLB, CBR1, CCAR2, CCDC122, CCDC136, CCDC146, CCDC149, CCDC154, CCDC159, CCDC167, CCDC25, CCDC32, CCDC7, CCDC88B, CCL3, CCL4, CCNB2, CCNH, CCNL2, CCR5, CCRL2, CCT3, CCT6A, CCZ1B, CD101, CD14, CD151, CD163, CD164, CD300LB, CD47, CD55, CD59, CD63, CD68, CD69, CD72, CD80, CD83, CD9, CDAN1, CDC42, CDC42EP2, CDCP1, CDH23, CDK9, CEBPE, CECR2, CEMP1, CENPN, CEP15, CEP55, CEP95, CEPT1, CERKL, CERS2, CERS6, CFAP68, CFAP74, CFL1, CHCHD2, CHCHD3, CHD7, CHI3L1, CHID1, CHIT1, CHMP2B, CHMP3, CHN1, CHP1, CHRAC1, CHST13, CHST15, CIAO2A, CIAO2B, CIB1, CINP, CISD2, CKAP5, CKB, CKS1B, CKS2, CLDN12, CLDN9, CLDND1, CLEC2B, CLEC5A, CLIC1, CLIC4, CLSTN1, CLTA, CLTC, CMC2, CMPK1, CNEP1R1, CNIH1, CNIH4, CNN2, CNOT7, CNP, COL18A1, COL4A4, COL9A2, COLEC12, COMMD10, COMMD9, COPE, COPRS, COPS4, COPS8, COPS9, COPZ1, COPZ2, COQ2, CORO1C, COX5A, COX5B, COX6A1, COX6B1, COX6C, COX7A2, COX7A2L, COX7C, COX8A, COXFA4, CPM, CPNE8, CPPED1, CPQ, CPVL, CRADD, CRAMP1, CREB3, CREG1, CREM, CROCC, CROT, CRTAP, CRTC3, CRYAB, CRYL1, CSAD, CSDE1, CSF3R, CSGALNACT2, CSRP1, CST7, CSTA, CSTB, CTNND1, CTSB, CTSC, CTSD, CTSS, CTSZ, CUL9, CXCR2, CYB5R4, CYC1, CYCS, CYRIB, CYSTM1, D2HGDH, DAD1, DAGLB, DAPK1, DBI, DBNDD2, DCPH1, DCTN3, DCTN6, DCTPP1, DDTL, DDX11, DDX51, DECR1, DENND1B, DENND1C, DENND2D, DENND4B, DENND4C, DERA, DERL1, DERL2, DERL3, DFFB, DGCR6L, DGKA, DHRS7, DICER1, DIP2A, DIRAS1, DIRAS3, DLEC1, DMXL2, DNAJB1, DNAJB9, DNAJC15, DNASE1, DNMT3A, DNPH1, DOCK5, DOCK6, DOK2, DOP1B, DPH5, DPH6, DPP4, DPYD, DRAM1, DRAM2, DRC9, DSE, DSTN, DTD1, DTX2, DUOX1, DUSP10, DUSP14, DUSP2, DUSP23, DUSP4, DXO, DYM, DYNLL1, DYNLRB1, EAF2, EDN1, EDNRB, EEF1A1, EEF1AKMT3, EEF1G, EFEMP2, EFNB2, EFR3A, EHD4, EHMT2, EIF2S2, EIF3E, EIF3H, EIF3I, EIF3K, EIF3L, EIF4A1, EIF4B, EIF4EBP1, EIF4EBP2, EIF6, ELAVL4, ELOC, ELOVL1, ELP4, EMC10, EMC3, EMC4, EMP2, EMP3, ENC1, ENDOG, ENGASE, ENO1, ENO3, ENPP4, ENSA, ENTPD7, EPAS1, EPOR, EPS15, ERGIC1, ERH, ERI1, ERP27, ESD, ESR1, ESRRG, ESYT2, ETF1, ETHE1, ETNK2, EVI2A, EVL, EXOC5, EXOSC4, F11R, F13A1, F2R, FABP3, FABP5, FAM107B, FAM120AOS, FAM193B, FAM20A, FAM20C, FAM222B, FAM229A, FAM50B, FAM86B1, FAM89B, FAM91A1, FARP1, FCER1G, FCGBP, FCGR1A, FCGR2A, FCGR3A, FCHSD1, FCMR, FDX1, FGD3, FGD4, FGF2, FGR, FHIP2B, FIS1, FLVCR2, FNBP4, FNDC3A, FOSB, FOXO1, FPR2, FPR3, FRMD4A, FTH1, FTL, FUCA1, FUT8, GAK, GAL3ST4, GALC, GAPDH, GAPT, GAREM2, GAS7, GASK1A, GBP1, GBP2, GBP5, GCLC, GCLM, GCNT1, GDE1, GDI2, GET3, GFM1, GGA3, GGT7, GHITM, GIGYF1, GIMAP8, GIPC3, GLDN, GLI4, GLIPR2, GLMP, GLO1, GLRX2, GLRX3, GLTP, GMIP, GNA13, GNG10, GNG3, GNG5, GNGT2, GNMT, GNS, GOLGA8A, GOLGA8B, GOT1, GP1BA, GP9, GPC2, GPD2, GPNMB, GPR137B, GPR160, GPR65, GPRC5C, GPRIN3, GPT, GPX3, GRAMD2B, GRK6, GSKIP, GSTM2, GSTO1, GSTZ1, GTF2A2, GTF3A, GTF3C6, GUK1, GYPC, H2AZ2, H2BC18, H2BC21, H3-3A, H4C5, HACD4, HADHA, HADHB, HAUS1, HAUS5, HAVCR2, HBEGF, HCN3, HCST, HDAC10, HDDC2, HEATR3, HELB, HEXB, HIF1A, HIGD1A, HIGD2A, HINT1, HK3, HLA-B, HLA-DMB, HLA-DQA2, HMGN4, HMOX2, HNMT, HOXB3, HPCAL1, HPN, HPS5, HRC, HS1BP3, HS2ST1, HSBP1, HSD17B4, HSD17B6, HSD3B7, HSDL2, HSPA1A, HSPA1B, HSPA1L, HSPA4, HSPA6, HSPA8, HSPBP1, HTATIP2, HTR7, HYAL1, HYLS1, IAH1, ICMT, IDH1, IER5L, IFI30, IFITM1, IFITM2, IFNAR1, IFNAR2, IFNE, IFNLR1, IFT46, IGSF10, IKBKB, IL15, IL1RN, IL27RA, IL2RA, INF2, INHBA, INPP1, INPP5D, INPPL1, INTS3, IP6K2, IQCN, IQGAP1, IQGAP2, IRF5, ISCU, ISG15, ISG20, ISOC1, ISOC2, ITGA4, ITGAM, ITGAV, ITGB1, ITIH5, ITPRID2, ITPRIP, IVD, JAG1, JAG2, JTB, JUN, KANK2, KANSL1, KAT2A, KBTBD12, KCNAB3, KCNJ5, KCNK13, KCNN1, KCTD19, KCTD20, KCTD7, KDELR3, KDM3B, KGD4, KIAA0040, KIAA0753, KIF21B, KLF13, KLHL18, KLHL26, KLHL33, KLRF1, KRABD3, KRTAP5-8, KYNU, L3MBTL1, LAMB2, LAMTOR1, LAMTOR3, LAMTOR5, LAPTM5, LCAT, LCP1, LDHA, LDHB, LEAP2, LENG8, LGALS1, LGALS3, LIG1, LILRA5, LILRB3, LILRB5, LIPA, LITAF, LNPK, LOXL2, LPAR2, LPAR5, LRIG1, LRP5, LRRC28, LRRC36, LRRC4, LRRC46, LRRC56, LRRC59, LRRC8B, LRRFIP1, LRTM3, LSM1, LSM10, LSM12, LSM3, LSM5, LSMEM1, LTA4H, LTAP1, LXN, LY6G5B, LY86, LY96, LYN, LYSET, LYSMD4, M6PR, MACROH2A1, MAD2L2, MAFB, MAFF, MAN2A1, MAN2C1, MAP2K3, MAP3K13, MAP3K7CL, MAP4K2, MAPK12, MAPK13, MAPK3, MAPK8IP3, MAPKAP1, MAPRE1, MARVELD2, MAST3, MAU2, MCF2L, MCTP1, MCUB, MCUR1, MDC1, MDFIC, MDH1, MEA1, MEF2B, MEGF6, MEGF9, MEI1, MEIS1, METRNL, METTL27, MFAP3, MFHAS1, MFNG, MFSD1, MGAT1, MGAT2, MGST3, MICA, MICAL2, MICALL2, MICU1, MIEN1, MIF, MIGA2, MITF, MKNK1, MLLT6, MLXIPL, MLYCD, MMADHC, MMP17, MMP19, MMP28, MORF4L1, MORN1, MORN2, MOS, MOV10L1, MPC2, MPDU1, MR1, MRC2, MRNIP, MRPL12, MRPL13, MRPL15, MRPL24, MRPL34, MRPL36, MRPL40, MRPL45, MRPL47, MRPL57, MRPS10, MRPS12, MRPS15, MRPS16, MRPS35, MRPS6, MS4A4A, MS4A4E, MS4A6A, MS4A7, MSANTD2, MSH4, MSH5, MSR1, MSRA, MSRB1, MST1R, MT1F, MT1X, MTCH2, MTCL2, MTFMT, MTFP1, MTHFD2, MTHFS, MTMR6, MTNAP1, MTPAP, MTPN, MTRFR, MTSS1, MTX1, MXRA8, MYH3, MYL12A, MYL12B, MYL6, MYO15B, MYO18A, MYO1E, MYO1G, MYO5A, MZT2B, NAA38, NAA40, NAA50, NACC2, NAMPT, NANS, NAP1L1, NAV3, NAXE, NCBP1, NCEH1, NCKAP5, NDRG1, NDUFA11, NDUFA12, NDUFA13, NDUFA2, NDUFA6, NDUFA7, NDUFAF3, NDUFB2, NDUFB3, NDUFB4, NDUFB5, NDUFB9, NDUFC1, NDUFC2, NDUFS4, NDUFS5, NDUFV2, NEDD8, NENF, NEURL4, NFIL3, NFIX, NHP2, NIBAN1, NICOL1, NKG7, NLN, NME1, NME2, NNT, NOL4L, NOL9, NOP10, NOTCH1, NOTUM, NPC2, NPIPA1, NPIPA3, NPIPA8, NPL, NPM1, NPM3, NPR2, NPTXR, NR4A3, NRARP, NRAS, NRBP2, NRF1, NRGN, NRIP3, NRP1, NSA2, NSMAF, NSMCE1, NTAN1, NUDT1, NUDT2, NUDT5, NUMA1, NUPR1, NXN, OAS3, OAZ1, OPN3, OPTN, OR52N4, ORAI2, ORC1, ORMDL2, OSBPL6, OSBPL7, OSBPL8, OSGIN1, OSM, OST4, OSTC, OSTM1, OXER1, P2RY1, P4HB, PABPC1L, PAICS, PAIP2, PAK6, PAM, PAN2, PANX1, PAPLN, PAPSS1, PAPSS2, PAQR4, PAQR5, PARD6A, PARK7, PARVB, PASK, PATZ1, PBX2, PBX3, PCBD1, PCBP3, PCED1A, PCED1B, PCGF1, PCMT1, PCNT, PCNX2, PDCD1, PDCD6, PDE6G, PDE7A, PDHB, PECAM1, PEF1, PEPD, PFDN1, PFDN4, PFN1, PGAM1, PGBD5, PGD, PGGHG, PHACTR2, PHB1, PHB2, PHETA1, PHF12, PHF5A, PHLDA1, PHLDB1, PHPT1, PHTF2, PHYH, PHYHD1, PI4K2A, PIAS3, PIEZO1, PIGN, PIGP, PIK3AP1, PLA2G12A, PLA2G4B, PLA2G7, PLAT, PLAU, PLAUR, PLBD1, PLCB2, PLCG1, PLEK, PLEKHB1, PLEKHB2, PLEKHF2, PLEKHG4, PLEKHO2, PLGLB1, PLIN2, PLPP7, PLPPR2, PLTP, PLXNA1, PLXNC1, PMP22, PNRC1, POGZ, POLDIP2, POLE, POLE3, POLE4, POLN, POLR2I, POLR2K, POLR2L, POM121, POMP, PPA1, PPARG, PPDPF, PPIA, PPM1J, PPP1CB, PPP1R11, PPP1R14B, PPP1R3E, PPP6R2, PPT1, PRADC1, PRDM11, PRDX1, PRDX3, PRDX5, PRELID1, PRKACB, PRKAR1A, PROS1, PRPF18, PRR12, PRSS27, PRSS36, PRXL2B, PSENEN, PSMA1, PSMA2, PSMA4, PSMA5, PSMA6, PSMA7, PSMB2, PSMB3, PSMB4, PSMB6, PSMB7, PSMB8, PSMC1, PSMC3, PSMD14, PSMD7, PSMD8, PTDSS1, PTER, PTGER4, PTGR1, PTMS, PTPMT1, PTPN14, PTPN2, PTPN7, PTPRCAP, PTPRO, PTRH2, PTRHD1, PUSL1, PVR, PXDC1, PXK, PYURF, QTMAN, RAB11FIP5, RAB13, RAB20, RAB27A, RAB40C, RAB42, RAB5C, RAB5IF, RAB6A, RAB6B, RAB8B, RABIF, RAC2, RACK1, RAD51AP1, RAN, RAP1A, RAP1B, RAP1GAP2, RAP1GDS1, RAP2B, RASAL3, RASD1, RASGEF1B, RASGEF1C, RASGRP3, RASSF10, RBBP8, RBM19, RBM47, RBM6, RBMS3, RBPJ, RBX1, RCAN1, RCC1, RCN3, RDH11, REEP1, REEP3, REEP5, RER1, RERE, RFK, RFPL1, RFX1, RGCC, RGL2, RGL3, RGS4, RHOA, RHOC, RILP, RITA1, RNASE2, RNASE3, RNF130, RNF150, RNF181, RNF185, RNF212, RNF44, RNF7, RNH1, RNLS, ROMO1, RPA1, RPA3, RPE, RPH3AL, RPL10A, RPL12, RPL15, RPL17, RPL26L1, RPL27, RPL29, RPL4, RPL41, RPL5, RPL6, RPL7, RPLP0, RPN1, RPS12, RPS13, RPS17, RPS2, RPS26, RPS27L, RPS5, RPS6KL1, RPS7, RPS8, RPSA, RRAGD, RRM1, RSKR, RSL1D1, RSU1, RTKN, RTN1, RTN3, RTN4, RTRAF, RUNX3, RWDD1, RWDD4, RYR1, S100A10, S100A11, S100B, SALL1, SAMM50, SAP18, SAP25, SAR1B, SCARB2, SCD, SCIMP, SCIN, SCNN1D, SCP2, SCPEP1, SCYL3, SDC2, SDCBP, SDHB, SDHC, SDHD, SDSL, SEC11A, SEC23B, SEC61B, SEC61G, SECTM1, SELENBP1, SELENOH, SELENOK, SELENOS, SELENOT, SELENOW, SEMA4A, SEPHS1, SERBP1, SERF2, SERP1, SERPINA1, SERPINB1, SERPINB8, SETBP1, SETD5, SETD7, SETDB1, SEZ6, SF3B5, SGPP1, SGSH, SGSM1, SGSM2, SGTB, SH2B1, SH2D4A, SH3BGRL3, SH3BP5, SH3GLB1, SH3PXD2A, SH3RF1, SHE, SHMT2, SIGLEC11, SIGLEC12, SIGLEC9, SIPA1L1, SIPA1L2, SKIC3, SKIDA1, SKP1, SLAMF6, SLBP, SLC12A2, SLC12A4, SLC15A3, SLC16A5, SLC17A5, SLC22A17, SLC22A5, SLC23A2, SLC25A19, SLC25A20, SLC25A24, SLC25A29, SLC26A11, SLC27A3, SLC29A3, SLC2A9, SLC31A1, SLC31A2, SLC35B1, SLC35E2B, SLC35F5, SLC36A1, SLC37A3, SLC3A2, SLC61A1, SLC66A3, SLC7A1, SLC7A5, SLC7A6, SLC9A5, SLC9D1, SLIRP, SLIT2, SLX4, SMARCD3, SMCO4, SMIM15, SMIM19, SMIM3, SMIM5, SMO, SMPD3, SMPDL3A, SMTN, SNAP25, SNAPC5, SNAPIN, SNCB, SNPH, SNRNP70, SNRPB, SNRPC, SNU13, SNX20, SNX22, SNX24, SNX3, SNX4, SNX5, SNX6, SNX9, SOCS2, SOD2, SOX12, SOX4, SOX5, SPACDR, SPATA7, SPATS2L, SPCS2, SPG21, SPG7, SPIRE1, SPP1, SPR, SPRING1, SQOR, SQSTM1, SRD5A3, SRGAP2, SRGAP2B, SRGN, SRP14, SRP72, SRP9, SRPK2, SRRM1, SRRM2, SRXN1, SSBP1, SSR2, SSR3, SSU72, ST13, ST14, ST7, STAG3, STARD13, STARD3NL, STEAP3, STMN2, STOML2, STON2, STRADB, STT3B, STX11, STX16, STX1A, STX8, SUFU, SUMO1, SUMO2, SUMO3, SUPT4H1, SYCP2L, SZRD1, TACC3, TAF10, TAF1C, TAF6, TAF9, TAGLN2, TAOK3, TAS2R19, TBC1D2, TBC1D3D, TBC1D8, TBXA2R, TCAIM, TCEA1, TCF7L2, TCN2, TDRD10, TEPSIN, TET3, TEX2, TGFBI, TGIF2, THEMIS2, THNSL2, THOC7, TIGD7, TIMM13, TIMM8B, TIPE3, TK1, TLN2, TM7SF3, TM9SF1, TMA7, TMBIM1, TMBIM6, TMCO1, TMED10, TMED3, TMED5, TMED9, TMEM106C, TMEM123, TMEM126A, TMEM126B, TMEM140, TMEM147, TMEM14B, TMEM14C, TMEM150B, TMEM160, TMEM165, TMEM178A, TMEM178B, TMEM208, TMEM230, TMEM237, TMEM256, TMEM258, TMEM33, TMEM37, TMEM39A, TMEM51, TMEM54, TMEM59, TMEM70, TMEM86B, TMEM94, TMIGD2, TMSB10, TNFAIP8, TNFRSF11A, TNFRSF21, TNFRSF6B, TNFSF13, TNFSF13B, TNFSF15, TNFSF18, TNIK, TNRC18, TNRC6A, TNRC6C, TNS2, TOMM5, TPD52L2, TPGS1, TPGS2, TPM1, TPM2, TPM3, TPM4, TPMT, TRAF1, TRAK2, TRAM1, TRAPPC1, TRAPPC5, TREM1, TREM2, TRIAP1, TRIM14, TRIM52, TRIM66, TRIM73, TRPM4, TRPV1, TRPV2, TSEN15, TSPAN33, TSPAN4, TSPO, TSPOAP1, TSTD1, TTC1, TTC28, TTLL3, TUBA1B, TUBA1C, TUBB6, TUBB8, TUBGCP6, TUFM, TUT1, TXLNB, TXN, TXN2, TXNDC12, TXNDC17, TXNL4A, TXNRD1, TYMS, TYROBP, UBA52, UBA7, UBE2D3, UBE2L3, UBE2S, UBL5, UBQLN1, UBTD1, UBXN2B, UFC1, UGCG, UNC13B, UNC13C, UNC5B, UNK, UNKL, UPK3BL1, UQCC2, UQCR10, UQCR11, UQCRC1, UQCRFS1, UQCRH, UQCRQ, UROS, USP18, USP21, USP38, USP6, UTRN, VAMP3, VAMP5, VAMP8, VAPA, VARS2, VAT1, VDAC3, VENTX, VILL, VIM, VKORC1, VMP1, VNN1, VNN2, VPS35, VPS8, VSNL1, VTI1B, WDFY2, WLS, WSB2, WWP1, XKR9, XPR1, XRCC4, YBX1, YBX3, YIPF5, YWHAQ, YWHAZ, ZBTB8A, ZCRB1, ZDHHC18, ZDHHC19, ZDHHC4, ZDHHC8, ZFP62, ZFP82, ZMAT2, ZMIZ2, ZMPSTE24, ZMYND8, ZNF154, ZNF160, ZNF189, ZNF23, ZNF248, ZNF333, ZNF337, ZNF34, ZNF385C, ZNF404, ZNF439, ZNF443, ZNF454, ZNF467, ZNF470, ZNF506, ZNF512B, ZNF514, ZNF541, ZNF556, ZNF577, ZNF586, ZNF592, ZNF594, ZNF605, ZNF606, ZNF623, ZNF646, ZNF662, ZNF669, ZNF671, ZNF691, ZNF697, ZNF710, ZNF721, ZNF74, ZNF75A, ZNF783, ZNF785, ZNF8, ZNF823, ZNF875, ZSCAN18, ZSCAN31, ZSWIM4, ZYX
Column: media-3.xlsx-III_vs_control-Gene_ID; media-3.xlsx-II_vs_control-Gene_ID

Paper: PMC11185629
